Gene lists read by software from the paper's tables and supplementary files (Rummagene). Names were converted to human gene symbols, whatever the organism studied; row order is not kept.

Genes (5): ASS1, GPT, PGAM1, SARDH, TAT
Column: Table1.docx-0-Genes
Caption: Click here for additional data file

Paper: PMC9184725
